Paper: PMC3359724
Source: Rummagene, which extracts columns of genes from supplementary tables. Genes are given as human symbols even where the study used another organism, and not in the table's order.

Column: PD2012-382175.nxml--DUB
Caption: comparative proteomic study identified 6 DUBs that are predicted to localize to the mitochondria (**Table 1**)  Functions of known and predicted mitochondrial DUBsAtaxin-3USP9xUSP30USP36JOSD1USP2USP16USP29USP44USP50
Genes (8): JOSD1, USP16, USP2, USP29, USP30, USP36, USP44, USP50
